Paper: PMC12080387
Source: Rummagene, which extracts columns of genes from supplementary tables. Genes are given as human symbols even where the study used another organism, and not in the table's order.

Column: ijbsv21p3197s1.pdf-0-Gene
Genes (20): HNRNPF, CCT5, NCAPG, PSMD6, NDUFC2, ZWILCH, NCKAP1, ATP6V1C1, PDS5A, MYBBP1A, DYNC1LI1, TIMM44, CCT3, CCT4, VPS35, ATP5PB, CCT6A, AP3B1, CCT7, SF3B1
